Paper: PMC4689418
Source: Rummagene, which extracts columns of genes from supplementary tables. Genes are given as human symbols even where the study used another organism, and not in the table's order.

Column: pone.0145321.s008.docx-0-Gene_Symbol; pone.0145321.s006.docx-0-Gene_Symbol
Caption: accomplished for 23 isthmus genes using an expanded number of animals (n = 7/group; **S6 Table**)  log2 Fold change and P value of isthmus gene expression in LF/LCL and SF/SCL animals.Validation of RNAseq gene expression data by qPCR. qPCR data was analyzed using the same RNAseq animals (n = 6) and using 7 animals for each group (n = 14).(DOCX)  Click here for additional data file
Genes (21): ANGPT2, ANGPT4, CADM3, CCN2, CTSS, CXCR4, EDN1, ESR1, ESR2, HPSE, HSPA1A, OVGP1, PCNA, PGR, PGRMC2, RGS20, TGFB2, TGFB3, TGFBR1, TGFBR2, VCL
